Paper: PMC9338263
Source: Rummagene, which extracts columns of genes from supplementary tables. Genes are given as human symbols even where the study used another organism, and not in the table's order.

Column: 41525_2022_316_MOESM3_ESM.xlsx-Supplementary_Table_1b-Unnamed_1
Caption: Dataset 1
Genes (44): PROK2 HS6ST1 FLT4 NR5A1 APOA5 KCNH1 LPA DMPK CHEK2 HNRNPU HSD11B1 PPOX KIF3B GJA8 FAS TUBB3 TENM1 AVP CES1 RHOBTB2 MYOC BFSP2 RHAG HOXD13 VPS4A UNC119 ZNF674 PRNP APOA2 ESR2 NR3C1 POT1 NLGN1 ABCC11 PABPN1 EIF4G1 TMEM106B SRY MED13L TSPAN12 FBLN1 CAMK2G SLFN14 CETP

Column: 41525_2022_316_MOESM3_ESM.xlsx-Supplementary_Table_4b-Unnamed_5
Caption: Dataset 1
Genes (61): PRMT7 ADGRV1 COL18A1 ABCB7 G6PD UFC1 TDRD9 TRAPPC4 KRT83 TRAPPC2 CRADD TRAPPC9 MTX2 KLHL7 ATRX SPG7 MEFV SLC25A1 PADI3 NARS1 PAH UROD ATP7A PPIP5K2 CLCNKA ERCC6 GJB2 SLC9A6 BRAT1 DPYS FLNA PQBP1 PGK1 SERPINA1 CUL4B AR MECP2 CDK5RAP2 HFE POF1B EXOSC3 PHKA1 ABCA4 RUBCN PAPSS2 CFTR CACNA1F CEP290 IGHMBP2 NHLRC2 KDM5C HUWE1 PRUNE1 CDK10 GDF1 YME1L1 MMACHC CTC1 FMR1 AP4S1 VWF

Column: 41525_2022_316_MOESM3_ESM.xlsx-Supplementary_Table_5-Supplementary_Table_5_Carrier_genes_with_variants_recorded_with_a_review_status_of_zero_golden_stars_in_ClinVar
Caption: Dataset 1
Genes (106): PSAT1 ABCC6 EGFR KATNIP SKIC3 DPYS ATP13A2 PPIP5K2 HES7 TONSL ALOX12B LDLR SIGMAR1 MMUT CDH3 CTU2 HPCA CDC45 PADI3 TMEM126A NDUFA6 D2HGDH KDSR EARS2 DNAH2 DNAH5 SLC5A5 IDH3A TRAPPC9 SERPING1 DOCK3 UFC1 CENPE CFAP251 CRADD RPE65 DYNC2LI1 SEC23B PKHD1 WRAP53 ATP6V1B1 RBBP8 RTN4IP1 UROS ATOH7 ALG3 POMC SDHAF1 NPHS1 LTBP2 PLPBP GNB3 SCYL1 STRA6 GYS2 PSAP SLC2A9 AVIL UROD H6PD DCPS SLC26A3 SEC23A ORC1 ALOXE3 SNIP1 FKBP10 MPO ARSG KLHL3 BLTP1 PHYH KRT83 APOA1 GRXCR1 MYO15A NADSYN1 ANKS6 FZD6 VPS13B BFSP2 LHFPL5 IYD HESX1 MYO9A GAS2L2 CRAT DNAH9 RNASEH2A MUSK KIRREL1 SPRTN BCL10 GNRHR COL18A1 SLC13A3 BSCL2 ZMPSTE24 SLC25A19 IQSEC1 DDHD2 SERAC1 TIMM22 TTLL5 BPGM PDE6B
